Paper: PMC7403961
Gene lists read by software from the paper's tables and supplementary files (Rummagene). Names were converted to human gene symbols, whatever the organism studied; row order is not kept.

Column: ijms-21-04824.nxml--ensID
Caption: and Drosophila orthologs of few genes in purine metabolism reveals limitations to this approach. **Table 3**  Genes causing inborn errors in purine metabolismENSG00000239900ENSG00000138363ENSG00000198805ENSG00000196839ENSG00000198931ENSG00000165704
Genes (6): ADA, ADSL, APRT, ATIC, HPRT1, PNP
